Paper: PMC10300121
Source: Rummagene, which extracts columns of genes from supplementary tables. Genes are given as human symbols even where the study used another organism, and not in the table's order.

Column: 41598_2023_36680_MOESM3_ESM.pdf-0-Gene_Symbol
Caption: Supplementary Information 3
Genes (7): FADS1, SCD, FADS2, ACAA2, ELOVL5, HMGCS1, GAPDH
